Paper: PMC10799889
Gene lists read by software from the paper's tables and supplementary files (Rummagene). Names were converted to human gene symbols, whatever the organism studied; row order is not kept.

Column: 41467_2024_44795_MOESM6_ESM.xlsx-Figure3-Figure3_A
Genes (149): ACMSD, AGR2, AGR3, AIF1, AK1, AKR1C3, ALDH1A1, ALDH2, ALDH3A1, ALOX5AP, APOC1, APOE, ARHGDIB, ARL4C, ATF3, BTG2, C19orf33, C1QA, C1QB, C1QC, C1orf162, C2, C3, C4A, CAPG, CCL3, CCL3L1, CCL4, CD74, CLDN1, CLDN10, CLDN18, CLDN4, COX4I1, COX6A1, COX8A, CST3, CSTB, CTSE, CTTN, CYBA, CYSTM1, DNAJB1, EGR1, ETFB, FAM3D, FCER1G, FOS, FTH1, FXYD3, GALE, GAMT, GDF15, GFUS, GPNMB, GPX2, GSTP1, GTF3C6, HLA-DPA1, HLA-DPB1, HLA-DQA1, HLA-DQB1, HLA-DRA, HLA-DRB1, HLA-DRB5, HOOK1, HSP90AB1, HSPA1A, HSPA1B, IER2, IFI27, IFI30, IL1B, ITGB2, JSRP1, JUN, JUNB, JUND, KCNE3, KLF6, KRT20, KRT23, LAMTOR1, LAPTM5, LDHB, LMNA, LSP1, LY86, LYZ, MAFF, MARCKSL1, MCL1, MRPL21, MRS2, MS4A6A, MS4A7, MUC1, MYL6, NANS, NCOA7, NDUFS8, NEB, NFKBIA, NPDC1, NQO1, OTUB1, PCSK1N, PDZK1IP1, PERP, PFDN5, PIGR, PLA2G10, PLD4, PLEK, PNRC1, PPP1CA, PROX1, PRSS3, PTHLH, QPRT, QSOX1, RAN, RGS1, RHOB, S100A11, S100P, SLC3A1, SOD1, SPI1, SPP1, SQSTM1, SRGN, ST6GALNAC1, TESC, TFF1, TM4SF1, TMEM54, TNFRSF12A, TREM2, TRIB1, TRNP1, TSPAN1, TSPAN8, TSPO, TYROBP, UPK1B, VIM, WEE1, ZFP36
